Gene lists read by software from the paper's tables and supplementary files (Rummagene). Names were converted to human gene symbols, whatever the organism studied; row order is not kept.

Genes (34): TGFB3, IL10, IL12B, IL12A, IL12RB1, TGFBR2, IL6, TGFB2, IL4, IL10RA, TGFBR3, IL1B, IL6R, TGFB1, TNF, IL4R, IL5RA, IL1R1, IFNGR1, TNFRSF1A, IL21, IL21R, IL17RC, IL12RB2, IL22RA1, IL10RB, IL5, IL17A, IL17RA, IL13, IL22, IL13RA1, TGFBR1, IL1A
Column: gnl-11-789.nxml--Gene_symbol
Caption: IL-10 in mouse stomach at 3 days after tamoxifen administration were ≥2 or ≤0.5 (**Table 1**)  The Expression Pattern of Cytokines and Their Receptors in the Mouse Stomach 3 Days after Vehicle or Tamoxifen AdministrationIL1AIL1BIL1R1IL6IL6RAIL12AIL12BIL12RB1IL12RB2TNFTNFRSF1AINFGIFNGR1IL17AIL17RAIL17RCIL21IL21RIL22IL22RA1IL4IL4RAIL5IL5RACsf2rbIL13IL13RA1IL10IL10RAIL10RBTGFB1TGFB2TGFB3TGFBR1TGFBR2TGFBR3

Paper: PMC5669594
